Gene lists read by software from the paper's tables and supplementary files (Rummagene). Names were converted to human gene symbols, whatever the organism studied; row order is not kept.

Genes (14): RPL11, RPL15, RPL18, RPL35, RPL35A, RPL5, RPS10, RPS17, RPS19, RPS20, RPS24, RPS26, RPS29, RPS7
Column: JHA2-5-1117-s001.pdf-1-Gene_Name_of_Variant

Genes (5): RPL11, RPL5, RPS10, RPS19, RPS29
Column: JHA2-5-1117-s001.pdf-2-Unnamed_0

Paper: PMC11647742
